Paper: PMC5517520 (part 12 of 64)
Source: Rummagene, which extracts columns of genes from supplementary tables. Genes are given as human symbols even where the study used another organism, and not in the table's order.

Column: 41598_2017_5960_MOESM5_ESM.xlsx-Supplementary_Table_5-Unnamed_53
Caption: (PKSP) search to identify novel putative substrates of these kinases. The resulting search produced 1234**5**  Supplementary Table 5
Genes (1052): ERCC6L2, GRM3, BIN2, BIRC6, PRR30, SIX2, MMS19, ARNT2, LMTK2, ZNF469, MRPS14, ARHGAP44, XPO1, OTOP2, SPEG, AVPR1B, SHANK2, CCDC102A, FAM135A, RBAK-RBAKDN, TUBB4A, CIMAP1C, PACS2, SPACA7, FBXW10B, PTEN, TTC21A, TELO2, FREM2, POM121C, PTCHD3, RNF157, INSM2, TOX2, MPRIP, SLCO4C1, UBE4B, SLC16A2, FBN3, ARNT, B3GALNT1, ZMYM2, PRAMEF18, CARNS1, PRTG, OBSCN, LAMA5, ABCB9, VPS13D, ATF1, DCAF16, TLE2, DNAAF2, NOBOX, ACO1, KCNQ2, MED18, CCDC87, PADI6, ZC3H13, PPP1R26, CPEB4, RSPH3, WWC2, CABLES1, GFPT2, TBC1D5, FRY, AGGF1, JUN, FAM184B, ACSBG2, RD3, MAGED1, ZFHX3, KAT14, EIF4ENIF1, NPDC1, TUBG2, PAF1, PSG1, EPS8L3, MTR, NCKAP5L, MICAL2, C6orf132, ZNF467, ADD3, FLNA, PMM2, USPL1, ACAN, TBX4, GIMAP6, CCDC14, TASOR, HPD, MSL3, H2AB1, PSMB9, PAK1, CLN3, SIPA1, MELK, MARF1, TUBB2A, PAK2, ZNF608, ADAMTS20, ZFP28, RPS6KL1, CARD11, MTA3, TENM1, MUC4, NELFA, TCIRG1, GNPAT, AGFG1, FNIP2, PRR14L, GABRB2, MYC, HIVEP2, ANK2, DCAF12, PPP1R10, TBX10, COL26A1, RMDN1, CNTNAP2, STX4, COL5A3, RNF215, GYS1, RIF1, MICALL1, ZCCHC8, LLGL2, PODXL2, INTS11, TMEM79, DOCK7, TJP3, MAGI3, NUDT7, IRAG1, PHACTR4, CEBPB, AIPL1, BRAF, RHPN2, DPY19L4, KLF6, CKAP2, LSM14B, HEXIM2, RHOJ, PHB1, CRB1, SORBS1, PRRC2B, TBX18, KRABD2, CELSR1, CTDSPL, PLAGL1, RTL9, SLC25A18, NUTM2E, ZFR2, RABGEF1, UBN2, THEMIS2, MEIOSIN, BATF2, HMGN5, RIMBP3B, PIKFYVE, WDR7, BCOR, FAM228B, GGA3, CHERP, TESK1, PLEKHN1, PHACTR1, NUP160, NOL8, BCL2L12, SYCP2, ADGRA3, OPRPN, LRP11, SCRT1, MAEL, CGNL1, ZBED8L, TRHDE, C2CD2, CMYA5, MBOAT7, ZSCAN18, HUS1, TTLL5, PCLO, GMIP, CHRDL2, PPP1R13B, TYRO3, AKR1E2, BRCA1, DENND1A, GLIS3, TAS2R5, FOXI2, GPR31, RCSD1, SLC35C1, AFF2, NUP153, ABLIM3, ABCB6, NHSL3, PRR23C, KRT23, RAB14, SPATA31A6, PSRC1, ASPSCR1, DOCK5, PLCD4, SLC6A20, KIF1A, ADGRG4, WDR44, KIAA1217, STARD9, DDX60L, SH2D7, CPLANE1, CEP170B, SRRM1, CEACAM8, SPAG5, SLC25A22, PITPNM1, UBP1, SLITRK3, MYSM1, TCFL5, TTPAL, PLEKHG3, DAP3, LRRC73, CRACDL, ALDH3B1, SERPINA11, TMUB2, ARID1A, ACER3, GALNT5, MGA, HDC, C11orf98, UBN1, OR10V1, SIGLEC1, RUFY3, PEX5, TMEM214, RBBP6, PCNX3, U2SURP, GAREM1, TCF12, SPMAP2L, FMNL1, ADAMTS14, ZCCHC2, HADHA, SPDYC, BRD10, MAP3K1, FOS, FOXE1, MTOR, FAM171B, UBR1, LTAP1, CAMK2D, MYO15B, HECTD4, NUTM2B, GJA10, MARVELD2, JUNB, ZC3H3, ATXN2, SPATA31G1, UPF3A, ANKRD12, PTCHD1, CFAP20DC, ABHD11, SPATA31A3, SPATA31A1, MICAL1, WIPF1, NDFIP1, ST6GAL1, NIPBL, PDE9A, UBA1, KIF22, CKM, TTN, CSMD3, PDE2A, POLR3C, ZBTB5, TNRC18, PLK2, PAK3, ATG2B, CASC3, NEURL4, DCAF6, DCHS1, CLTCL1, GTF3C2, RIMBP3C, BDP1, CCDC7, DIS3L2, TIMM23B, PLXNA2, SP2, INO80B, SLC5A3, PCLAF, DCAF1, UBE3B, ADRA1D, CD248, NES, BLM, WDR6, POU2F1, PLEKHM2, WDR81, KIF20A, IL9R, VSIG10, SPATA31A5, PPP1R13L, ATP10B, PODXL, KIRREL1, ARPP21, DNAH5, AKAP6, SOX5, KDM5A, MMADHC, YY1AP1, COL10A1, EPS8L1, RSPH4A, SOWAHA, OR7E24, SEMA6A, ZDHHC5, LDLRAD2, CCDC97, LUM, EEA1, SLC24A1, C1orf74, ITGB6, SERPINE2, RTEL1, BLTP1, NACA, ADRA1B, CFAP65, UBAP1L, C17orf100, RB1, RPRD2, PPA2, SHISA9, PSG6, LNX2, ABCA1, NACAD, ANKS1B, SOHLH2, SP4, PCDHGB1, BTBD18, LTK, MCMDC2, DEFB116, DNPEP, BCL11A, RAD51AP2, LMBRD2, SLC9A8, OR2A1, CFAP47, CCDC60, FOXR2, POLH, SOX13, MISP, TIMD4, POM121, BIVM-ERCC5, PKP4, CDHR3, CD59, KLF7, WSCD1, CLDN2, CDC123, SGSM1, CDK5R1, CLEC4D, INPP5J, ZNF583, LILRA2, PWP1, ATAD3B, BRSK2, MPP3, TEAD3, PCF11, PRRC2C, ATXN7L1, FCHO1, SF1, TET3, PYGO2, TNIP1, SLC9D1, PPP2R3A, BLTP3B, SYNGR3, ZNF148, TJP1, OGT, FEV, ZC3H12A, CAMK2B, MEIS3, JMJD1C, DXO, RBBP8, ANPEP, NEB, RASL11B, LYPLA1, TMEM245, FAM217A, TRPS1, ZNF570, CPEB3, RECQL, PSG5, CADPS2, ARID4A, NRXN3, FBXW10, SPATA31A7, COL8A2, PTPRF, DDX53, POGLUT2, NAV2, NUTM2A, TFR2, MYOM3, CEACAM7, DNAH3, VWA8, OR2A12, TAP1, PAXX, PDZD2, PLEKHG6, NLK, PBK, PRICKLE2, SRSF11, HECW1, SYTL2, PATJ, SGCA, SUOX, EYA3, LHX5, MROH1, MCF2, ADAMTS13, TAB3, E2F8, ZEB1, FLNB, BCAS3, STAC, HDDC3, ZBED11, KMT2D, SLC2A4RG, RANBP10, PHRF1, PKN1, MYO5C, MED22, SOX2, PARD3B, LIN9, MUC16, HK1, SP5, WIZ, GPANK1, THRAP3, OR5AU1, TRMT44, GRIP2, IGFBPL1, LILRA6, CKB, GNS, IKBKB, TUBB3, LILRB3, CIC, PRAMEF22, PTCHD4, ANKRD52, FSBP, KNDC1, FAM117A, MCAM, ANKZF1, TLE3, CEACAM6, NUP210, MAP3K12, CACNA1B, FNIP1, MAML3, TXN2, CFAP221, DCAF15, SCUBE2, BCAN, SP100, CAPN15, MAMDC2, SH3TC1, USP1, CREBRF, MAP4K1, SERPINA9, NLRP1, USP33, CASKIN1, NPHP1, SBNO1, MT-ND5, C1orf216, PKD1L2, ELOVL7, PCNX2, ELK1, BCO1, ARHGEF1, MANSC4, CYP20A1, PTCH1, LMTK1, NPEPPS, EVL, CHAMP1, EGR4, INPPL1, HJURP, FSIP2, LRRC8B, ZNF763, CDC42BPG, SLC35A4, PRR36, CNTROB, LMAN2, BIVM, KMO, RCOR2, CA1, PRPSAP2, NCOA6, L3MBTL2, LMNB2, IGSF9B, SSTR1, CEACAM5, CLTC, TGFB1I1, FLNC, ACVR2A, C2CD2L, CYP2S1, WFIKKN1, BCL9L, ERFE, KRTAP24-1, PCDHAC1, GIGYF1, SLC22A17, POP4, GUCY1A2, FRYL, PTPRT, USP36, ANKRD53, SAP130, CLMP, CHCT1, BRD8, RINT1, DNAJC13, ITFG1, GRAMD2B, SPAG17, DNMT3B, ENDOV, ZNF804B, KCNH4, C16orf95, ZNF524, EIF4G1, MYO9B, PHLDB2, APOL4, NCOR2, TRIM13, PHF21B, TEX44, DHX29, MKRN2, PIP4P1, TMEM161A, CASKIN2, ANGPTL3, KLHL33, HASPIN, TSPOAP1, PTPRQ, RTTN, PHF13, DAB1, LRIG1, PLEKHA5, ZNF775, GFRA3, QTRT1, AGAP2, CTC1, SCN8A, KCTD17, PSG4, CTNND2, DHRS13, ASAP1, APOB, SMG7, TMEM235, CLCN7, B4GALT5, MLLT6, CEP192, NEK4, TUBG1, PCED1B, SRP72, RAP1GDS1, DCTN1, PDS5B, NCF4, RGS7BP, PLCD3, RAB11FIP5, TMEM131, ALDH1A2, CCSER2, GRPEL1, ZSWIM8, NKTR, SHOC1, GAS7, TUT1, PDHX, THADA, CRYBG3, TRIOBP, BLTP3A, GPATCH8, PTPRK, MT-ND2, NEK5, FOXN1, BCL9, ZSWIM9, WIPF2, DISC1, SLIT2, LMAN2L, BOC, BAG3, TOGARAM1, PEF1, PSG7, SYCP1, FNDC4, DOCK4, NCOR1, PLXNA4, POLR2A, C2orf81, ALDH3B2, CREM, TOX3, BCAM, SRRM2, ADD2, MUTYH, NEXMIF, KIF18B, PPP2R5D, EP300, TNS1, MRC2, CETP, CLCC1, IL17RA, TUBB, FSD1L, MIDN, ACP1, SNAPC1, PRMT2IP, DSE, MAP1B, MCOLN1, SALL1, MAP4, DEPDC5, MYO18B, FBXL13, PSEN2, HNRNPUL1, DDX5, PELP1, TLR8, PHLDB1, GORASP1, NBR1, UBAP2L, P2RX5, PLXNA1, OR4C16, WDR91, DNM1, KIF2B, GAL3ST4, STARD3, SORCS3, ZNF470, CIMAP2, CRB2, RGS22, UBE2V1, TM7SF2, NOCT, PRDM2, GAS2, CREB1, FAM171A2, DPH1, ZNF318, CACNA1C, PKP2, ATG2A, KIAA1614, JUND, TEDC2, CAMK2G, RASA2, ARHGAP8, DICER1, ABHD14A, NFATC4, GON4L, PSG11, GCC1, NFATC2, MUC3A, ACACA, ARAF, PNKP, NXPE3, PRR5-ARHGAP8, LIMD1, AMOT, NEO1, CHTF8, DOCK6, TFCP2, RRAGD, SETD1A, OR5AC2, PADI3, PCDH17, TUBB6, VSTM2L, UBE3A, JARID2, LMOD2, ADRB1, HOXA1, MROH9, TRIM16, DGKK, ABHD14A-ACY1, CEACAM1, SACK1B, PIGP, COQ5, PMS1, PHKB, KIAA2013, CCDC144A, SHANK3, TSN, CELSR3, CCDC159, IL4R, ASIC3, H2AB2, MRTFB, SORBS2, PLEKHG1, KMT2C, SERPINA7, HIRA, PPCS, UCN2, MARK2, TRIP6, ANO8, ZSCAN5C, ACBD4, COL19A1, ABLIM2, CHIT1, UBR4, NFE2L2, ZSCAN5B, GLCCI1, MPZ, TOX, SLC4A3, RAPGEF2, ESR1, BCL7B, NOL6, ITPK1, ZFP30, VPS37D, LATS1, PTPRZ1, S100PBP, ZSCAN5A, CRYBG2, SHF, SYNE1, OOSP2, CEACAM16, GLI2, L1TD1, NIPA1, SYT13, BTBD10, CAMK2A, KBTBD12, INHA, EIF2AK4, ZNF862, ESCO2, TBC1D16, ECM1, OTUD1, COL14A1, RFX5, CNOT4, PCDH8, STK10, PCARE, PTPN23, SPTBN4, C2CD3, CENPF, DACH2, C6orf15, SMAD9, PHOX2A, FBLN1, VWA3B, RNF38, CHRNB3, PM20D2, DYSF, PCDHGB7, RIMBP3, APLP1, RUSC2, PIGN, ADGRF3, SLC12A9, PRAMEF19, TCF7L2, MTO1, MSRB1, PRDM7, PRR23A, PSG8, SNX31, TREX1, ZACN, FOXM1, PACS1, TROAP, ARHGEF40, NREP, CCDC187, TUBB2B, LIN54, EZHIP, FAM13A, PSME1, ARMH4, POM121L12, MGAT3, SAT1, FAT2, TTLL7, ELL2, RCAN1, NEBL, PRPSAP1, VPS50, C10orf95, CEP57, C16orf46, TEX2, FBRSL1, HTR5A, TTBK1, KDM5B, SOX6, IRF7, ZNF497, ANKRA2, PTPN1, MUC5B, ZFAND2B, MASTL, CDCA2, COLQ, PPP4R2, TMEM86A, NEDD1, HYDIN, FCHSD2, RAB11FIP1, SIRT2, NUTM2D, EPS15L1, SLA2, GPLD1, ALPK2, MAST3, TTYH2, SPATA31C2, PALLD, ARHGAP39, UGT8, SPOCD1, DEFB129, C9, HMGA2, MICAL3, PLEKHA4, CNTN5, PLEKHD1, NFATC1, CD68, SLC16A10, TRPV4, NCAM1, ZMAT1, RARA, ANK3, ATP13A1, USP6NL, RALGAPA2, GFPT1, TRIP4, COQ6, PGAP6, SAMTOR, PSG3, RBM27, AHCTF1, PREX1, CCDC28B, CNTN3, CNTRL, TUBB4B, ROBO1, CCP110, ACVR2B, AVPI1, PKHD1, RB1CC1, UBE2F, DDX43, ADAMTS12, REXO1, NCOA1, IPO9, NUGGC, ARHGEF4, RNF144A, PRG4, NOL9, SPATA31C1, PROB1

Column: 41598_2017_5960_MOESM5_ESM.xlsx-Supplementary_Table_5-Unnamed_54
Caption: (PKSP) search to identify novel putative substrates of these kinases. The resulting search produced 1234**5**  Supplementary Table 5
Genes (311): CALCOCO2, FBRS, SLX4, RNPC3, TTC7B, INPPL1, RARB, MBD5, IRAK1, CPEB4, FAM149A, SRCAP, PLEKHA4, VCY, DCK, KDM2B, SPATA7, FPGT-TNNI3K, SHANK3, RLIM, NCCRP1, ZFYVE26, RAVER1, ADRA2A, TNKS, RSRC2, NCKAP5L, PDE12, USP43, ZNF638, TTN, LGALS3BP, LRWD1, CYBA, PTK2, ADRB1, CASKIN2, NFATC3, RHOBTB2, GALNT12, SEZ6L2, GRIK4, GRID2IP, KCNK4, HIVEP2, FCHO1, C2CD2L, RBL2, AMH, ZNF629, POU2F1, DOP1B, KIAA1217, DPH1, SMTN, SREK1, CTTNBP2NL, AKT1S1, NPIPB6, CACNB2, DBP, NPIPB15, MED24, EXPH5, TP53BP1, NCOR2, BAZ2A, MTUS2, JMY, LAMP1, UBQLN4, SSTR1, TEX2, HUWE1, PARVB, TYRO3, ADRA2B, SHISA7, DENND2B, PPP4R3A, RFLNA, MUC16, KLF4, RARG, ZNF48, DAB1, MADCAM1, SHANK2, ZNF487, CD68, ANKRD33B, SORCS2, REXO1, PRR23D2, NPIPB8, TMEM201, FLVCR2, TUBGCP6, KRABD3, BRSK1, TNFRSF21, ERF, PHLDB1, TOGARAM2, ANKRD17, KANK4, PTPA, KLHL1, NHSL3, ANKS6, FSAF1, MYO16, ARID4B, DENND2A, RANBP10, FOXM1, PRDM2, NPIPB7, SCAF1, MAP1B, SFSWAP, WWC1, SIGLEC10, CDK12, KMT2A, PCLO, SEMA4C, CCDC102A, PHF21B, NFATC2IP, HCN4, NKX6-1, DNAH7, PPP2R5D, SNCAIP, ATOH8, PRR36, EGR4, TRAPPC14, KMT2D, TNNI3K, ICE1, ZFP36, RIMBP3, TACC2, RIMBP3B, SYNPO2L, SLC2A4RG, TJP3, TGFB1I1, NOSTRIN, PRPF38A, SLAIN2, CABP1, MYPOP, SCAF8, ZRANB2, NOL4L, NKTR, KLRG2, PPRC1, CACNA1I, ENDOV, NR4A3, RNPS1, CDK13, ZIC5, GLI2, ZFHX2, TRIP10, RTN1, PRR23D1, CAMK2B, IGSF9, WBP1L, RGL3, ABHD17A, TSHZ3, C19orf47, CADPS, TAF4, CBFA2T2, FBLN5, MUC5B, FOXA3, RUSC1, NR3C2, PRMT3, RFLNB, SOWAHC, COL27A1, EIF4G1, TJAP1, ASIC3, SPATA31C1, ITCH, ERBB3, ADGRF3, PDE2A, ADPRHL1, ZC3H4, MAP3K21, PALLD, BSN, TRA2A, COP1, CCSER1, IRAG1, SLC9A2, FAM149B1, MAST4, SYMPK, CDC42BPA, TAB3, MCRIP1, NPIPB9, ATP6V0A1, ZNF385A, ZNF318, LRRK1, NCKAP5, KMT2B, PRR19, NKX2-4, ADRA2C, HEG1, PTPRT, SETD2, UBL7, C2, PODXL, NHSL1, PRR23C, RIPOR1, DISP2, IL4I1, SPATA18, ABCA2, CABLES2, PPARGC1A, TANC2, ZNF526, DZIP1L, ZNF831, ING1, RTTN, SRRM2, CAMTA2, PNPLA1, CIPC, SNAI1, RBM39, EPHB3, PLA2G3, MGA, COA6, WIPF3, E2F1, ZEB1, POM121, RGS20, EPS8, PIK3R2, INSM2, SRRM4, KCNC2, KDM6B, SORBS3, HDAC7, C4orf46, SULT2B1, RNF166, RB1, MTX1, PRUNE1, SYTL3, KATNB1, AFDN, CHERP, CCNL2, NBEAL1, TRPC1, SRRM1, DGKK, ACD, NPAS1, SRRM3, MPRIP, EMSY, BAIAP2L2, BRD8, MAST3, MRPL21, SLC30A5, MAP2, RNF213, NSMCE4A, ARRDC1, PHF23, KCNA3, KIF21A, KLF13, CPNE8, BLTP1, SRSF2, UBAP2L, SNAPC2, RCSD1, RAB11FIP1, AGGF1, RIMBP3C

Column: 41598_2017_5960_MOESM5_ESM.xlsx-Supplementary_Table_5-Unnamed_55
Caption: (PKSP) search to identify novel putative substrates of these kinases. The resulting search produced 1234**5**  Supplementary Table 5
Genes (1063): FBLN1, XIRP1, PLEKHA4, FOXK2, SPATA31C1, FBRS, TAGAP, FNBP4, AGGF1, ZNF532, NFATC2, KANSL1L, EPS8L3, C19orf47, DIDO1, MYO7A, PLAAT1, WNK3, SCAF4, PRDM11, SIPA1L3, PRR33, ACR, MAST4, LRWD1, GARIN1A, APC, ARHGEF15, PDCD6IP, SEMA6C, CBLL2, FBXL19, TIMM50, ADGRF3, E2F3, PACS1, SNAI1, IL4I1, SMO, PRKD1, ANK3, KLF4, ANKRD12, CD46, PWWP3B, SPHK2, GP1BA, ZNF683, PPRC1, NTSR2, DBNDD2, COL27A1, CRTC1, STRN4, USP36, NRXN2, ISLR2, CPEB3, ERBB3, GLIS2, ESPNL, PLEKHG1, RHOBTB2, HCFC1, TEF, RNF39, KATNIP, SHANK3, THPO, CD68, MAP7D1, INSM2, PCYT1B, KLF16, NHSL3, BLTP1, PLEKHA6, PRR12, ARHGEF40, MAMSTR, PLA2G4F, POM121, ZC3H18, PHLDB3, EFS, ADGRB2, MUC16, POC5, GAK, AKT1S1, FOXN3, ARID4B, GAS2L1, USP6, IRX1, DGKK, TBX5, USP31, ENO4, NCOR2, PCBP4, KAT2A, TTBK1, FMNL1, SEC16A, TOGARAM1, SFXN3, KIF21A, LRFN1, C10orf71, KRTAP4-16, C20orf204, MADCAM1, AFF2, TTN, CACNA1C, COL4A3, MED13L, WIPF3, SYN3, RANBP2, RAP1GDS1, TJP3, PDE12, MFSD6, ATG4D, PTCHD3, P2RY2, C1orf53, NUP214, TCEAL1, AMMECR1, SEZ6L2, SSH1, PRPF38A, HCLS1, EML3, SGCA, MPRIP, BORA, CD248, STAC2, BAG3, AACS, PHF21A, RADIL, TSC2, XIRP2, ANKRD13B, RNF213, SOS2, NPDC1, PODXL, CREBBP, STRN, SATB2, GAS6, ZNF750, WBP1L, FUT4, DCLK1, SYNPO2L, DISP2, PHKA2, PLA2G3, PER3, KCNK15, TMEM74, TRIOBP, DOT1L, SAP130, PHACTR3, ADARB1, MEPCE, BRD10, ZFYVE1, KMT2B, ASAP3, CAVIN3, CCDC74B, MLLT10, SORCS2, SPTAN1, SP100, LTBP4, NKX3-1, PRRC2C, REV3L, NFATC2IP, SHROOM1, NKAP, SNPH, FBXO41, KANK2, ICE1, ATRNL1, NTRK3, SMIM29, POU2F1, EPN1, DACT3, VPS37D, PCM1, TCEA3, PERM1, UBL7, FLYWCH1, HOXC4, CEBPA, LAMP1, MUC3A, GGN, TNFRSF10C, GTSE1, TNK1, UBE4B, CACNA1H, MLX, RAB11FIP1, ZCCHC24, UVSSA, PARVB, CDT1, RPL14, PDLIM2, CAMSAP3, GPR107, LTBP2, SH2D3A, GALK1, EIF4G1, RNF5, SHANK2, EPN3, SMAP2, RFX4, DEFB129, MAGI2, GPR137, PPP2R5D, DENND2A, DMD, RARB, EIF3F, ARHGAP17, BICDL2, ZNF687, ZBTB7B, SNTG2, HES2, SYMPK, CCSER1, SYNGAP1, RIMBP3B, ITGA3, SSC4D, DMXL1, CIMAP1B, HTR1B, ZNF318, RIPOR1, SNX15, CCDC158, DOCK6, SIX2, KAT6B, INCENP, PALMD, MYB, TOPORS, ZMAT4, BAHCC1, KHNYN, CRB2, NKG7, SPATA6L, AJAP1, ITGB4, TGFB1, WNK4, XKR4, TEX14, REPS2, SPATA31C2, PRR22, MAP3K1, CYP20A1, FAM149B1, HNRNPUL2, ITGAM, HMCN1, RNPS1, DNAH7, SNX31, ZNF703, BCL3, REXO1, HTRA2, ARID5A, BAZ2B, SPATA31A5, ZIC1, SPATA18, OTOG, RFLNA, TNFRSF10B, SMAD9, TRPC1, SLC49A3, EPB41L1, TEDC1, GNAS, SIGLEC10, PPFIA2, CCDC74A, AKIRIN1, XRCC1, PARVA, CCDC39, CAMKK2, PRR14, SRSF4, PHF3, TTLL9, KAT2B, CDC27, INPP5D, TEPSIN, SCML1, HEG1, ARHGAP4, SRSF7, KLHL1, SORBS2, GRB7, BCL6B, SMARCE1, RNF166, NES, CASP8AP2, DNAJC6, PLPP6, COL15A1, NCKAP5, MUCL3, VWCE, EEF1B2, NSMCE4A, ZFHX4, GAS2, CPEB4, KDM6B, NHSL1, ACD, NPIPB9, ARHGAP35, EMILIN2, CRYBG2, IRX4, DBX1, TRIL, EGR4, ERCC6L2, GNAI2, PLEKHN1, CRH, ANO1, MRC2, CAMTA2, PRR19, LBR, AXIN1, DNM3, IGSF10, HS3ST4, ZNF575, PPP1R35, CHIC1, RIN2, ROBO3, GFPT2, MTA3, B3GALNT2, TWF1, ESCO1, MCTP1, MYPOP, ANKRD17, CLEC11A, BCOR, SSTR1, TRIM24, NINJ1, PLEKHG2, SBF1, ZFP36L2, BTAF1, LRRC37A2, RAI14, DENND4B, EGLN2, TMEM52, PRRC2A, CTDSP1, BZW2, PNPLA1, CHD4, ZNF583, ACRBP, NKX6-1, CREB5, MAP2, DUSP7, MYO18A, PLXNB1, ROR2, USP37, EEF2K, BCLAF1, RPAP1, TBC1D9B, STON1-GTF2A1L, KMT2D, NKX1-2, ANKRD53, MUC2, MLXIP, CAMSAP2, OLAH, IFT172, SSC5D, THRAP3, MAPK8IP3, CCDC174, ATP2B3, MICALL2, ERICH6, CDKN2AIP, BEGAIN, DAG1, ZSWIM5, SOX18, NEDD4L, GPATCH8, TSPAN10, RNFT1, WIPF1, MAP1A, CACTIN, MUC12, PLEKHA5, SRCIN1, SSUH2, BPTF, AMPH, KANK3, CDC42BPA, ASAP2, TOX, NPIPB15, MCM2, COL14A1, SMC5, PHLDB1, SOCS3, LMOD1, PPFIA3, IL4R, MYC, SAC3D1, AP2A2, ZDHHC11B, KAT14, MEIS3, METTL16, ARHGAP33, SALL3, EXPH5, NF1, PPP4R3A, TEX2, DOCK7, MAST2, FOXF2, LGALS3BP, DZANK1, PRG4, PSD4, B3GALT4, SIRT2, ADRM1, RAVER1, DNAH6, CIMIP2A, FBXW4, RRAS, NKTR, PNCK, CREB3L1, NFKB2, PHLDB2, SETD2, SPACA7, PPP1R10, C1orf56, NET1, BAIAP2L1, GPR153, UNG, MMP11, BRD2, GCC2, TRAPPC14, TNS1, ITCH, IRAK1, PPP1R37, KCNC2, STRADA, HERPUD2, FMN2, ZNF48, DOP1B, NIPBL, MSTO1, GATAD2B, ZFPM1, HMGXB4, MAPK6, ARHGEF18, ZFP36, KLRG2, IER5L, RAB11FIP5, URGCP, GPR83, CBFA2T3, UBAP2L, PTPRG, SUCO, CDK2AP2, NACA, KMT5A, FUZ, RPRD2, CLCN2, KMT2A, KIAA1217, RUSC2, AKNA, FAM47A, GPR78, CDCA4, SRSF2, ASIC3, COP1, BUB1B-PAK6, ELL2, ZNF438, ZNF526, TBC1D1, SIPA1, PRR5-ARHGAP8, MAP3K10, NCCRP1, SPEF2, ARRDC1, PCF11, KCTD15, SLC7A4, COPS7A, MTSS2, LIG3, POLR2A, SH3BP1, PHRF1, ROBO4, SRL, YEATS2, KCNA3, ADGRG1, FAM219B, NKAPL, LDLRAD2, PSRC1, EMSY, ADSS1, SLC2A4RG, BMPR2, SYTL3, GPR162, CNGB1, TICRR, ZIC5, MAST1, C16orf46, DNM2, TRIP12, ATP2B1, RNF157, BAIAP3, PRAG1, CENPA, ADGRG2, INTS3, CEBPB, C2CD4B, TMEM245, MICAL2, OBSCN, SH3BP2, ZNF598, MYO5A, KIAA1671, TRPS1, GRAMD2B, TRIP11, TBX15, MRPL21, SETD1A, BCL9, ZC3H12A, RLIM, GOLGA3, LRRC37A3, AMBRA1, E2F1, ANO8, MAP1B, NUDT18, CCDC97, KMT5C, C9orf40, PRDM6, HEATR5A, BRAF, THAP4, VRK3, TMEM200C, MIXL1, TNRC18, EBF2, NPIPB7, MLLT6, TMEM131, ZNF335, RREB1, KSR1, RASGRF2, ATP13A2, CEP170B, ARTN, CBLB, ING1, DNAH17, TOX3, PLEKHG5, ACP7, ZBTB2, PHC1, SLC4A11, NYX, DDN, ZNF292, BCKDHA, CIC, CCDC78, FOXK1, PLCB1, ZC3H13, SRRM5, RIMBP3C, CNTLN, CNOT12, CDK12, PALLD, RRP1B, CHERP, CFAP20DC, NEURL1B, SALL2, SHD, ANKS6, SLAIN2, FARP2, PEAK1, PPARGC1A, DOCK1, DNAJC4, UBAP1L, ABCA2, SCAF1, CEP135, MYO16, TOX2, CREBZF, RPAIN, GPSM3, RABL6, SEM1, FBXL17, CACNB2, MTRR, JPH4, DNM1, NCOA1, GTF3C2, CLMN, MAP3K21, MAP4K1, BAIAP2L2, PPT2, NKX1-1, HTR1F, RGL3, EXO1, PACS2, NID1, NAV3, AHDC1, WWC3, SYDE1, ADAMTS4, LHX8, GATA3, SPPL2B, PDGFD, MATK, SPOP, NFATC3, MTBP, MED15, TCF7, GRID2IP, RSRC2, AP2A1, MCL1, GARIN5B, TACC2, ZBTB4, RANBP10, ZFHX2, DHX29, CCR10, TCERG1, RNF167, ZBTB48, TBXA2R, DENND2B, E2F2, INPP5J, ZNF503, ZNF652, BRSK1, SHANK1, PRDM2, SLC34A1, MYLK, SZT2, SPATA31A3, BAG4, KIFC2, KLF11, ZNF219, FERD3L, ALOX15, TPRN, NYAP2, RPH3AL, METTL17, SORBS3, CD22, LRRK1, TULP1, AHCTF1, FAM53A, FCHO1, CHD8, VILL, NPIPB6, NCAM1, TICAM1, GAB1, C4orf50, ASTN2, ZFYVE26, CSPG4, EFNB2, SYT8, NR4A3, MRPL52, MANSC1, HOXA3, KLF13, ARID2, FARP1, MCRIP1, ZEB2, MGRN1, SPATA31A7, MESP1, FAM110A, PDZD4, TTC7B, FBXW9, ADAMTS7, ARHGAP8, HOXA4, DST, MED13, C2orf78, CCNL2, KNDC1, SYTL2, MARVELD2, TXNRD3, PHF21B, TNKS, AIPL1, FILIP1L, HCN4, LGALS1, NPAS1, NEO1, IPCEF1, KMT2E, KSR2, PWWP2A, PPP1R26, GAS2L3, ATOH8, RCSD1, CAPRIN2, GABBR2, CEP63, TAF3, CCDC177, PXN, F12, CLCN7, KCNH6, AFF4, ZNF469, ARHGDIA, FOXP2, PPIL4, SYNJ1, GBF1, NFATC1, ZNF358, TANC1, MAPT, AMOT, SLCO4A1, ASTN1, EPOP, SON, SPG7, TLK1, KANSL1, SPATA31F1, B4GALNT4, HELZ, TLE2, MEIOSIN, TYRO3, LRRC71, PTPRT, TACR3, CELSR1, HOXB3, ASH1L, SFSWAP, MTCL1, RAB40B, UTF1, PRC1, PIK3C3, CUEDC1, MICAL3, SYT13, RBM20, CDC6, SRRM3, LMTK3, ELOA2, SCAF8, STARD9, MUC5B, TRARG1, NPIPB8, USP32, MYO15A, ROGDI, ABCD4, PLCE1, BICD2, KIF15, MAST3, MAP3K11, DAB1, RARG, RELA, CCAR2, MSH6, RASGRP1, ELK4, CFAP57, SRRM1, ATXN2, GAS2L2, FANCA, ADRB1, FMN1, VIPR2, PALB2, BCL2L12, MORC2, TEKT2, KDM4D, GMEB1, CIAO3, FIBCD1, TANC2, PEX12, STON1, LRRC37A, SFPQ, TBX18, OXR1, ADGRL3, KRABD3, PRUNE1, MAP2K1, JMY, MIDN, PCLO, STK36, GNG2, OBI1, SRRM2, DAB2IP, PCED1B, SLC35A4, NEFM, FOXO1, PPP1R3D, U2SURP, LTK, PRP4K, ABHD17A, JUND, PARP2, RTN4, MGA, PRSS41, HECTD4, FBXL22, SYNE1, HEATR3, PPP1R18, SPATA31A6, SAMD1, CDCA5, ETV1, RAPH1, CABP4, CIPC, TMEM200B, H1-4, SYNGR3, SMTN, RNF215, MICALL1, VNN1, VSIG10L, H1-2, MAP1S, AEBP2, HMGXB3, FAM47C, FAM117A, PIK3AP1, TEAD2, CTTNBP2NL, SPICE1, TTBK2, SNCAIP, RIMBP3, CABP1, SORBS1, TGFBR3L, PRR36, HAVCR1, PBX2, NT5C1B, ZBTB45, NR4A2, AGAP2, IQSEC1, SLX4, DACH1, FUT6, NSUN4, STAC, ADGRA2, LMOD2, MACO1, CHRNA10, FOLR3, CD300LD, ELL, ROBO2, BSN, NAV1, SGSH, PIK3C2B, TRAPPC8, FAAP100, PRSS55, URI1, WWC1, SLC51A, GPR179, TENM4, C4orf46, DCAF10, ZRANB2, ASIC4, RUNX2, SRRM4, ZC3H4, TMEM201, PDE4DIP, BCL11A, TELO2, TET3, FAM227A, SPATA31A1, TAMALIN, TBC1D4, NR3C2, ZEB1, MAP4K4, C2CD2L, SRCAP, MTIF2, SREK1, MLXIPL, TSGA10, PROB1, EVL, NFATC4, AGRN, AKIRIN2, SNX33, ZHX2, SELENOV, OTUD4, ATP2B2, KCNH3, SCYL2, TNK2

Column: 41598_2017_5960_MOESM5_ESM.xlsx-Supplementary_Table_5-Unnamed_56
Caption: (PKSP) search to identify novel putative substrates of these kinases. The resulting search produced 1234**5**  Supplementary Table 5
Genes (298): NUTM2F, SPHK2, REXO1, REPS2, ZC3H18, RNF166, ARFGAP3, TNFRSF10B, KATNB1, CPEB4, ANKRD28, RFLNA, ITCH, MGA, RARB, PLEKHG2, FBRS, TEPSIN, MYOCD, SPATA31C1, LMNA, ZFP36L1, KLF13, PCDH8, TTBK2, TEKTIP1, FAM110A, SLBP, ZFP36, PDCD6IP, SCAF1, BRSK1, GAS2, TOPORS, RAB11FIP1, USP26, NCCRP1, MUC3A, ACR, CRYBG2, CHD4, P2RY2, PRR19, RIMBP3C, SIN3A, IFT38, USP31, BCLAF1, PRR36, NOX5, TRIM24, TPBG, MUC16, SMPD4, RLIM, MAP3K21, PRKCG, SLC45A1, SMTN, IRAG1, RBMX2, DCLK2, NUTM2G, DCLK1, MYO16, VGLL4, CAMK2B, GRIK4, ARHGEF15, APC, RUSC1, DOCK6, MAP4K4, IL4I1, MTOR, UBAP2L, RIMBP3, SNAPC2, GAB1, TMEM201, MCRIP1, KIF21A, SLC2A4RG, SNAI1, SRRM1, C2CD2L, PARVA, PKN3, EMSY, ETS1, PLAGL1, LLGL2, PPP4R3A, PATJ, CAMTA2, PLEC, HTT, KSR2, PRR12, TLE3, OGA, ICE1, BAP1, POU3F2, KMT2B, PLEKHN1, DXO, E2F1, INSM2, EIF4G1, POM121, STON1, NCKAP5, AKT1S1, FAM149B1, TMEM131, GRID2IP, PDE12, ANKHD1-EIF4EBP3, DENND2A, TEX2, XIRP1, EFTUD2, CENPV, PODXL, FOXM1, MGRN1, KLF4, ANKHD1, TRIO, SLX4, ADD3, GLCCI1, PHLDB1, SHANK1, TMEM245, ACD, SRRM2, ATP13A2, NHSL1, TMEM74, UBL7, ARMC5, KIAA1671, CDK14, MTMR10, CTTNBP2NL, CABP1, WASF2, MAP3K11, KCNH3, PPP2R5D, NKX1-2, CDC42BPA, TYRO3, KIAA1217, ACRBP, STON1-GTF2A1L, CALCOCO2, TNKS, C19orf47, NR4A3, NKX6-1, ADGRF3, HCN4, U2SURP, PNCK, LBR, CARMIL1, ZNF335, NEO1, PCK1, MARVELD2, MADCAM1, ATP6V0A1, SMTNL2, ZBTB3, TTC7B, MYO18B, SASH1, NUMB, BCL6B, CELF4, ARRDC1, CDH6, MIDN, ZNF469, PRSS41, KLF7, ABCA2, BRD8, TRIM8, PHF8, TNFRSF21, ZC3H4, PPP1R26, RNPS1, MAST3, OXR1, PPP1R37, ADD2, NKAPL, FAM186A, TMC2, POU2F1, RARG, CELSR2, SORCS2, TOGARAM2, EPB41L1, CD68, RAB34, CIPC, AGGF1, WIPF3, ZNF692, NHSL3, GAS2L2, TLE4, RTN1, GAS2L1, RB1, ABHD17A, PLA2G3, KMT2A, GATA6, TANC2, ZFAND3, NR3C2, MLLT10, MBP, PALB2, UBQLN4, PARP6, C4orf46, DCK, ZFHX2, ZNF575, ZNF683, RCSD1, CCAR1, BRPF3, PPFIA3, SYNPO2L, RPRD2, ARID3A, RUNX3, FARP1, GPR153, RIMBP3B, TANC1, SALL3, SLC49A3, SLC9A2, MPRIP, STARD9, NACA, IRAK1, ANKRD17, DGKK, HIVEP2, PCDH15, SRSF7, RGL3, FOXB1, SHANK3, SEZ6L2, ZFP36L2, ZMYND15, TLE2, ARID4B, PALLD, DZIP1L, LGALS3BP, SETD2, SRRM3, INO80, DOCK3, SRCAP, KCNC2, DOP1B, KLHL1, PCLO, BSN, CNTLN, WNK4, LCORL, ZNF48, SSTR1, MYPOP, MAP1B, ZNF318, SYMPK, BLTP1, WWC1, PRDM2, ASIC3, SNCAIP
